Source: Rummagene, which extracts columns of genes from supplementary tables. Genes are given as human symbols even where the study used another organism, and not in the table's order.

Genes (10): CDC7, KIT, H4C4, ZFPM2, IFIT2, FGF2, CCNO, MGP, RHOBTB3, FOXM1
Column: cmar-12-5213.nxml--Gene
Caption: the PPI network analysis may be key players in the development of cancer chemoresistance. **Table 4**  Overview of the Functions of Top Ten Hub GenesKITFOXM1FGF2HIST1H4DZFPM2IFIT2CCNOMGPRHOBTB3CDC7

Paper: PMC7335306
